Paper: PMC6552851
Gene lists read by software from the paper's tables and supplementary files (Rummagene). Names were converted to human gene symbols, whatever the organism studied; row order is not kept.

Column: fonc-09-00445.nxml--Gene
Caption: STING elevated six-fold, but in 48 h decreased below the control baseline (line 44, **Table 3**)  The changes in expression levels of selected mRNAs after exposure of MCF7 cells to either pBR322 or pBR322-rDNABRCA1BRCA2BCL2BCL2A1 (Bfl-1/A1)BCL2L1 (BCL-X)BIRC3 (c-IAP1)BIRC2 (c-IAP2)MDM2HUWE1AMBRAHIF1AMAP4K4MYD88NFKB1TIRAPRELAMAP3K1IL10IFNGIL6IL8TNFaIL1BSTAT3STAT6MMP2MMP7VEGFAMTORAKT1AKT2AKT3CDKN2ACDKN1ATP53CCND1 (CyclinD1)BAXBIDBADPMAIP1(NOXA)BBC3(PUMAdelta)RIG1STING
Genes (40): AKT1 AKT2 AKT3 BAD BAX BBC3 BCL2 BCL2A1 BCL2L1 BID BIRC2 BIRC3 BRCA1 BRCA2 CCND1 CDKN1A CDKN2A CXCL8 HIF1A HUWE1 IFNG IL10 IL1B IL6 MAP3K1 MAP4K4 MDM2 MMP2 MMP7 MTOR MYD88 NFKB1 PMAIP1 RELA STAT3 STAT6 STING1 TIRAP TP53 VEGFA

Column: fonc-09-00445.nxml--Unnamed_1
Genes (33): AKT1 AKT2 AKT3 BAD BAX BCL2 BID BRCA1 BRCA2 CDKN1A CDKN2A CXCL8 HIF1A HUWE1 IFNG IL10 IL1B IL6 MAP3K1 MAP4K4 MDM2 MMP2 MMP7 MTOR MYD88 NFKB1 RELA STAT3 STAT6 STING1 TIRAP TP53 VEGFA
